Gene lists read by software from the paper's tables and supplementary files (Rummagene). Names were converted to human gene symbols, whatever the organism studied; row order is not kept.

Genes (363): A2M, ABL1, ACACA, ACTB, ACTN1, ADAM17, ADAM9, ADCY5, AGTR2, AHNAK, AKAP13, AKAP9, AKT2, ALB, ANXA6, AP2M1, APBA1, APOA1, APP, APPL1, AR, ATF4, ATXN1, B2M, BCL2L1, BCR, BDKRB2, BGN, BLOC1S6, BMAL1, BRCA1, CALM1, CALM2, CALM3, CALR, CAMKK1, CANX, CASP1, CASP3, CASP9, CAV1, CAV3, CCN2, CCND3, CD4, CD44, CDC25B, CDC42, CDH2, CDK5, CDK8, CDKN1A, CEBPA, CEBPB, CEP126, CFH, CHUK, CLU, CNTN1, COPS5, CPE, CREB1, CREBBP, CRK, CSF1, CSF2RB, CSF3R, CSNK2A1, CSNK2A2, CSNK2B, CTNNB1, CTSB, DAB1, DCN, DLG1, DLG2, DLG3, DNAJC14, DTNB, DUSP3, DYNLL1, DYSF, E2F1, EEF1G, EFEMP2, EGFR, ENPEP, EP300, EPHB2, ERBB2, ESR2, EWSR1, EZR, FADD, FBXW7, FEZ2, FGFR1, FGFR3, FGR, FLNA, FLT1, FN1, FOS, FOXO3, FOXO4, FPR1, FRS2, FYN, GAB2, GATA2, GET4, GNA11, GNA12, GNA13, GNA15, GNAI1, GNAI2, GNAI3, GNAQ, GNB1, GPRASP1, GRB10, GRB2, GRK2, GSK3A, GSK3B, GSTM2, HAP1, HDAC1, HDHD2, HLA-DQA2, HNRNPU, HRAS, HSP90AA1, HSP90AB1, HSPA1A, HSPA5, ID3, IFNG, IKBKB, IL10RB, IL6ST, IRAK1, ITGB3BP, ITM2C, JAG2, JAK1, JAK2, JAK3, JUN, JUP, KAT5, KCNJ6, KCNJ9, KDR, KIAA1549, KRT10, KRT8, KRTAP4-12, LCK, LIMK1, LIN7A, LIN7B, LIN7C, LRP1, LRP2, LRP8, LRPAP1, LUC7L2, LYN, MAGI1, MAGI2, MAGI3, MAML1, MAML2, MAML3, MAP1A, MAP1B, MAP2, MAP3K5, MAPK1, MAPK14, MAPK3, MAPT, MBP, MDM2, MED1, MEP1A, MEP1B, MMP17, MPDZ, MS4A2, MTOR, MYH9, NAA38, NAPA, NCF1, NCK1, NCK2, NCOA1, NCOA2, NCOA3, NCOR2, NEFM, NFKBIA, NOL12, NOSIP, NPFF, NPFFR2, NPM1, NPY1R, NPY2R, NPY5R, NR0B2, NR1H2, NR1H3, NR1I2, NR2C2, NR3C1, NR4A1, NRDC, NRIP1, NRP2, NSF, NTRK2, NTRK3, NUMB, OPRD1, PAK1, PARD6A, PARD6B, PARD6G, PAX6, PDIK1L, PDPK1, PDZK1, PFKFB2, PGF, PHB2, PIAS1, PIK3CA, PIK3R1, PIK3R2, PLCG1, PLSCR1, PLTP, PMCH, PPP1R9B, PPP2CA, PPP2R5A, PPP3CA, PRG2, PRKACA, PRKCA, PRKCD, PRKCG, PRKCI, PRKCQ, PRKDC, PRTN3, PSEN1, PSEN2, PSMA3, PSMC5, PTK2B, PTN, PTPN11, PTPN4, PTPN6, PTPRC, PTPRS, RAB4A, RACK1, RAF1, RANBP9, RARA, RASD1, RB1, RBFOX2, RBPJ, RELA, RGS3, RHOA, RIMS1, RIMS2, RPS3A, RPS6KA1, RPS6KA3, RXRA, RXRG, S100A11, SAFB2, SCARB1, SCNN1B, SDCBP, SEMA3F, SH2B2, SH3GL2, SHC1, SIN3A, SMAD1, SMAD2, SMAD3, SMAD4, SNCA, SNTA1, SNTB2, SP1, SP3, SPARC, SPOP, SPTAN1, SRC, STAT1, STAT3, STAT5A, STAT5B, STAT6, STK11, SUMO1, SYN1, SYNE1, SYT1, SYT4, SYT7, TGFBR1, THRA, THRB, TIAM1, TLE1, TNFRSF1A, TNFRSF1B, TOMM20, TP53, TRAF2, TRIM28, TRIP4, TRIP6, TRPM7, TSC2, TTR, TUBA4A, TUBB, UBB, UBE2I, UBTF, VAMP7, VEGFB, VHL, VIM, VLDLR, VPS11, VTN, WWC1, WWP1, WWP2, XRCC6, YBX1, YWHAB, YWHAE, YWHAG, YWHAQ, YWHAZ
Column: 1755-8794-6-S1-S17-S5.xlsx-Sheet1-Candidate_proteins
Caption: reported in PubMed articles for SCZ and T2D. As a result, we found that **5**  Additional file 5Literature mining results for the 364 new candidate genes. 364 candidate genes are in the first column; the second column hosts the number of interactions from SCZ susceptibility proteins; the third column lists the PubMed ID for the reported protein associated with SCZ; the fourth column is the interactions of SCZ. The corresponding results of T2D are displayed in the following columns. Genes in pink background are 25 candidate genes which have been implicated in both SCZ and T2D with various studies  Click here for file

Genes (193): ABCB1, ACE, ACSL6, ACSM1, ADM, ADRA1A, AGBL1, AKT1, ALDH3A1, ALK, ANK3, ANXA1, APOD, APOE, ARRB2, ATN1, BDNF, BLOC1S5, BTN2A2, BTN3A1, BTN3A2, CACNA1C, CBS, CCDC60, CCDC68, CCK, CCKAR, CDC42SE2, CEACAM21, CHGA, CHGB, CHL1, CHRFAM7A, CHRM1, CHRNA7, CLOCK, CNNM2, CNR1, CNTF, COMT, CSF2RA, CSMD1, CTLA4, CYP1A2, CYP2D6, DAO, DAOA, DBH, DDR1, DGCR2, DISC1, DKK4, DMAC2, DRD1, DRD2, DRD3, DRD4, DRD5, DRP2, DTNBP1, EGF, ERBB4, ESS2, FEZ1, FOXP2, FXR1, FZD3, GABBR1, GABRA5, GABRB2, GAD1, GAD2, GDNF, GJA8, GNAS, GRIA4, GRIK3, GRIN1, GRIN2A, GRIN2B, GRM3, GRM5, GRM8, GSTM1, H2AC11, H2BC11, HLA-A, HLA-DQA1, HLA-DQB1, HLA-DRB1, HLA-E, HMBS, HTR2A, HTR2C, HTR4, HTR5A, IFT88, IL10, IL10RA, IL1B, IL3RA, IMPA2, ITIH3, ITIH4, JARID2, KCNN3, L1CAM, LIF, LSM1, MAG, MAOA, MED12, MICB, MMP16, MPC2, MPZL1, MSRA, MTHFR, MYO18B, NDUFV2, NEUROG1, NFKB1, NKAPL, NOS1, NOTCH4, NPAS3, NPY, NQO2, NR4A2, NRG1, NRG2, NRG3, NRGN, NRP1, NRXN1, NT5C2, NTF3, NTNG1, PARD3, PCM1, PDLIM5, PDYN, PLA2G1B, PLA2G4A, PLAA, POM121L2, PON1, PPP3CC, PRNP, PRODH, PRSS16, PTBP2, RBM45, RELN, RGS4, RHD, RTN4, RXRB, S100B, SLAMF1, SLC17A1, SLC17A3, SLC1A2, SLC25A14, SLC25A27, SLC6A3, SLC6A4, SLCO6A1, SNAP29, SOD2, SOX10, SRR, ST8SIA2, STT3A, SYN2, SYN3, TAAR6, TCF4, TGM2, TH, TNF, TPH1, TRIM26, TSPAN18, UCP2, UFD1, VRK2, XBP1, YWHAH, ZDHHC8, ZNF184, ZNF74, ZNF804A
Column: 1755-8794-6-S1-S17-S1.xlsx-Sheet1-196_SCZ_susceptibility_genes
Caption: selected based on the Genome-Wide Association Studies (GWAS). For SCZ susceptibility genes, we retrieved **1**  Additional file 1196 SCZ and 200 T2D susceptibility gene sets  Click here for file

Genes (194): ABCA1, ABCC8, ACE, ACHE, ACP7, ADAM30, ADAMTS9, ADIPOQ, ADIPOR1, ADIPOR2, ADRB2, ADRB3, AGT, AGTR1, AHSG, AKR1B1, ANK1, ANXA1, AP3S2, APOA5, APOC3, APOE, ARAP1, ARHGEF11, BCHE, BCL11A, BTC, C2CD4A, C2CD4B, CACNA1E, CAMK1D, CAMTA1, CAPN10, CASQ1, CCL2, CD14, CDC123, CDKAL1, CDKN2A, CDKN2B, CETP, CLPS, CMIP, CR2, CRP, CSN3, CXCR4, DBI, DCD, DUSP12, DUSP9, ENPP1, ESR1, EXT2, FABP2, FAM241A, FFAR1, FITM2, FOXO1, FTO, GALNT18, GCC1, GCGR, GCK, GCKR, GFPT1, GHRL, GLIS3, GNB3, GRB14, GSTM1, GSTT1, HFE, HHEX, HIF1A, HMG20A, HMGA2, HNF1A, HNF1B, HNF4A, HUNK, IAPP, IDE, IGF2BP2, IL10, IL6, IL6R, INS, INSR, IRS1, IRS2, JAZF1, KCNJ11, KCNK16, KCNQ1, KCTD12, KIF11, KLF11, KLF14, KLF7, LDLR, LEP, LEPR, LGR5, LIPC, LMNA, LPIN2, LPL, MAEA, MC3R, MC4R, MMP26, MTHFR, MTNR1B, MTTP, NAMPT, NEUROD1, NEUROG3, NOS1AP, NOS3, NOTCH2, NPY, NRF1, OGG1, PALM2AKAP2, PBX1, PCK1, PCNX2, PDE3B, PDX1, PEPD, PEX5L, PKN2, PLIN1, PLS1, POMC, PON1, PPARA, PPARD, PPARG, PPARGC1A, PPARGC1B, PPP1R3A, PRC1, PRKAA2, PRKCZ, PSMD6, PTEN, PTPN1, PTPRD, PYY, RBFOX1, RBM43, RBMS1, RBP4, RETN, SDHAF4, SLC2A10, SLC2A2, SLC30A8, SLC44A3, SOD2, SORBS1, SPINK1, SPRY2, SREBF1, SRR, ST6GAL1, STX1A, SYK, SYN2, TCERG1L, TCF7L2, THADA, TMEM45B, TNF, TP53INP1, TRIB3, TSPAN18, TSPAN8, UCP1, UCP2, UCP3, USF1, UTS2, VDR, VEGFA, VPS26A, WFS1, WWOX, ZBED3, ZFAND3, ZFAND6, ZPLD1
Column: 1755-8794-6-S1-S17-S1.xlsx-Sheet1-200_T2D_susceptibility_genes
Caption: selected based on the Genome-Wide Association Studies (GWAS). For SCZ susceptibility genes, we retrieved **1**  Additional file 1196 SCZ and 200 T2D susceptibility gene sets  Click here for file

Genes (23): ADRB2, AKT1, CHRM1, ERBB4, GCK, GRIN1, HLA-A, HLA-DQA1, HLA-DQB1, HLA-DRB1, IL10, IL1B, IL6, INS, IRS1, IRS2, LPL, NFKB1, NOS3, PCK1, PPARA, PPARGC1A, TNF
Column: 1755-8794-6-S1-S17-S2.docx-0-Pathways_shared_genes
Caption: crosstalk between those different enriched pathways, we constructed a pathway-based network with all those **2**  Additional file 2Pathway shared genes and their involved pathways  Click here for file

Paper: PMC3552677
